Gene lists read by software from the paper's tables and supplementary files (Rummagene). Names were converted to human gene symbols, whatever the organism studied; row order is not kept.

Genes (6): ADRA1B, AR, F2R, KCNH2, PTGS1, PTGS2
Column: fchem-12-1356458.nxml-TABLE_1-Gene_name

Genes (322): ABCB1, ABCC1, ABCG2, ABL1, ACACA, ACHE, ACKR3, ACP1, ACP3, ADA, ADH1C, ADRA1A, ADRA1B, ADRA1D, ADRA2A, ADRA2B, ADRA2C, ADRB1, ADRB2, AHR, AHSA1, AKR1B1, AKR1C3, AKT1, ALK, ALOX5, ALOX5AP, AMPD2, AR, AURKA, AURKAIP1, AURKB, AVPR1A, AVPR2, BACE1, BAX, BCL2, BCL2L1, BIRC5, C5AR1, CA2, CACNA1B, CALM1, CASP3, CASP8, CASP9, CASR, CAV1, CCL2, CCNB1, CCND1, CCNT1, CCR1, CD40LG, CDK1, CDK2, CDK8, CDKN1A, CDKN1B, CDKN2A, CENPE, CES2, CHEK1, CHEK2, CHRM1, CHRM2, CHRM3, CHRM4, CHRM5, CHRNA2, CHRNA7, CHUK, CLDN4, CNR1, CNR2, COL1A1, COL3A1, CRP, CSF2, CTSD, CXCL10, CXCL11, CXCL2, CXCL8, CYP17A1, CYP19A1, CYP1A1, CYP1A2, CYP1B1, CYP3A4, DCAF5, DIO1, DPP4, DRD1, DRD2, DRD3, DRD4, DRD5, DUOX2, DUT, E2F1, E2F2, EDNRB, EGF, EGFR, EIF6, ELK1, EPHB3, ERBB2, ERBB3, ESR1, ESR2, F10, F2, F2R, F3, F7, F9, FAAH, FAP, FLT1, FNTA, FOS, FOSB, FYN, GABRA1, GABRA2, GABRA3, GABRA5, GCK, GJA1, GSAP, GSK3A, GSK3B, GSTM1, GSTM2, GSTP1, HAS2, HCRTR1, HCRTR2, HIF1A, HK2, HMGCR, HMOX1, HSD11B1, HSD11B2, HSD17B3, HSF1, HSP90AB1, HSPA5, HSPB1, HTR1A, HTR2A, HTR2C, HTR3A, HTR7, ICAM1, IDH1, IFNG, IGF2, IGFBP3, IKBKB, IL10, IL1A, IL1B, IL2, IL6, IL6ST, INSR, IRF1, JAK1, JAK3, KCNA5, KCNH2, KCNK3, KCNMA1, KDR, LDLR, LPL, MAOB, MAP2, MAP2K1, MAP2K7, MAP3K14, MAPK1, MAPK10, MAPK11, MAPK13, MAPK14, MAPK8, MAST3, MDK, MDM2, MET, METAP2, MGAM, MMP1, MMP2, MMP3, MMP9, MPO, MTNR1A, MTNR1B, MTOR, MYC, MYLK, NAMPT, NCF1, NCOA1, NCOA2, NFE2L2, NFKBIA, NGF, NKX3-1, NOS2, NOS3, NPEPPS, NQO1, NR1H2, NR1H3, NR1I2, NR1I3, NR3C1, NR3C2, ODC1, OGT, OPRD1, OPRK1, OPRM1, OXTR, P2RX3, PAK1, PARP1, PCOLCE, PDE10A, PDE2A, PDE3A, PDE3B, PDE4D, PDGFRB, PER2, PGGT1B, PGR, PIK3C3, PIK3CA, PIK3CB, PIK3CG, PIM1, PLA2G7, PLAT, PLAU, POLA1, PON1, POR, PPARA, PPARD, PPARG, PPP3CA, PRKACA, PRKCA, PRKCB, PRKCD, PRKCE, PRKCG, PRKCH, PRKCQ, PRKCZ, PRSS1, PRSS3, PSMD3, PTEN, PTGER3, PTGES, PTGS1, PTGS2, PTPN1, PYGL, RAF1, RASA1, RASSF1, RB1, RELA, REN, RET, RIPK2, RUNX1T1, RUNX2, RXRA, RXRB, SCN5A, SELE, SERPINE1, SLC10A2, SLC2A4, SLC5A1, SLC6A2, SLC6A3, SLC6A4, SLPI, SOD1, SPP1, STAT1, SULT1E1, SYK, TACR1, TACR2, TBXA2R, TGFB1, THBD, TK2, TNF, TOP1, TOP2A, TP53, TRPV4, TTR, TYR, VAV1, VCAM1, VEGFA, VHL, XDH
Column: Table3.XLSX-core_targets-Unnamed_3; Table4.XLSX-Targets_Degree-Supplementary_Table_S4_The_degree_of_core_targets_of_UR-AP

Genes (143): ABCB1, ACACA, ACKR3, ADA, ADRA1A, ADRA1B, ADRA1D, ADRA2B, ADRB1, ADRB2, AHR, AKR1B1, AKT1, AR, AVPR1A, AVPR2, BCL2, CA2, CACNA1B, CASP3, CASR, CAV1, CCL2, CCND1, CD40LG, CDKN1A, CDKN1B, CDKN2A, CHEK2, CNR1, COL1A1, COL3A1, CRP, CSF2, CXCL10, CXCL8, CYP17A1, CYP19A1, CYP1A1, CYP1A2, CYP1B1, CYP3A4, DPP4, DRD1, DRD2, DRD3, DUOX2, EDNRB, EGF, EGFR, ESR1, ESR2, F2R, F3, F7, FLT1, FOS, GCK, GJA1, GSTM1, GSTM2, HIF1A, HMGCR, HMOX1, HSD11B1, HSD11B2, HTR2A, ICAM1, IFNG, IGF2, IGFBP3, IL10, IL1A, IL1B, IL2, IL6, IL6ST, INSR, KCNA5, KCNH2, KCNK3, KCNMA1, KDR, LDLR, LPL, MAPK1, MAPK8, MDM2, MET, MGAM, MMP1, MMP2, MMP3, MMP9, MPO, MTNR1B, MTOR, NAMPT, NCF1, NFE2L2, NGF, NOS2, NOS3, NR1I3, NR3C1, NR3C2, PDE3A, PDE4D, PIK3CA, PLA2G7, PLAT, PON1, PPARA, PPARD, PPARG, PRKACA, PRKCA, PRKCH, PTEN, PTGS1, PTGS2, PTPN1, REN, RET, SELE, SERPINE1, SLC2A4, SLC6A2, SLC6A4, SOD1, SPP1, STAT1, TBXA2R, TGFB1, THBD, TK2, TNF, TP53, TRPV4, VCAM1, VEGFA, VHL, XDH
Column: Table6.XLSX-Targets-Unnamed_1

Genes (95): ADRA1A, ADRA1B, ADRA1D, ADRB1, ADRB2, AHR, AKT1, AR, AVPR1A, BCL2, CACNA1B, CASP3, CAV1, CCL2, CCND1, CD40LG, CDKN1A, CDKN1B, CDKN2A, CHEK2, COL1A1, COL3A1, CSF2, CXCL10, CXCL8, CYP1A1, CYP1A2, CYP1B1, CYP3A4, DRD1, EDNRB, EGF, EGFR, ESR1, ESR2, F2R, F3, FLT1, FOS, GSTM1, GSTM2, HIF1A, HMOX1, HTR2A, ICAM1, IFNG, IGF2, IGFBP3, IL10, IL1A, IL1B, IL2, IL6, INSR, KDR, LDLR, MAPK1, MAPK8, MDM2, MET, MMP1, MMP2, MMP3, MMP9, MTOR, NCF1, NFE2L2, NGF, NOS2, NOS3, NR1I3, PIK3CA, PLAT, PPARA, PPARG, PRKACA, PRKCA, PTEN, PTGS2, PTPN1, RET, SELE, SERPINE1, SOD1, SPP1, STAT1, TBXA2R, TGFB1, THBD, TNF, TP53, TRPV4, VCAM1, VEGFA, VHL
Column: Table11.XLSX-Targets-Unnamed_1

Genes (101): ABCC1, ABCG2, ACHE, ACP1, AKR1B1, AKR1B10, AKR1C2, AKR1C3, AKR1C4, AKT1, ALOX12, ALOX15, ALOX5, ALPI, ALPL, AMY1A, APEX1, APP, AURKB, BACE1, BCHE, BCL2, CA1, CA12, CA13, CA14, CA2, CA3, CA4, CA5A, CA5B, CA6, CA7, CA9, CD38, CES2, CSNK1D, CTSD, CTSL, CYP19A1, CYP1A2, CYP2A6, CYP2C9, CYP2D6, CYP3A4, DAPK1, DPP4, DRD1, DRD2, DUSP3, DYRK1A, DYRK2, DYRK3, EGFR, EHMT2, EPHX2, ESR1, F2, FASN, GAA, GSK3B, HCAR2, HIF1A, HSD11B1, HTR1A, HTR2A, IDH1, KCNH2, KDM4E, MAP2K1, MAPK1, MAPK14, MAPK9, MAPKAPK2, MAPT, MMP1, MMP2, MMP9, MPG, MYLK, NEK2, NEK6, NFKB1, NOS2, NR1H4, PDPK1, PIM1, PIM3, PLK1, POLB, PPARA, PRKCA, PTPN1, PTPN2, PTPN6, PTPRF, RORC, THRB, TTR, TYR, UGT1A1
Column: Table1.XLSX-TCMID-Unnamed_2

Genes (6): AKT1, EGFR, IL6, MAPK1, TP53, VEGFA
Column: Table12.XLSX-Molecular_docking-Unnamed_1

Genes (1135): ABCA1, ABCA3, ABCB1, ABCB11, ABCB4, ABCC1, ABCC6, ABCC8, ABCC9, ABCD4, ABCG5, ABO, ACACA, ACADSB, ACE, ACE2, ACKR3, ACSM1, ACSM3, ACTA2, ACTB, ACTC1, ACTN4, ACVR1, ACVR2A, ACVRL1, ADA, ADA2, ADAM17, ADAMTS13, ADCY10, ADCYAP1, ADD1, ADD2, ADD3, ADIPOQ, ADIPOR1, ADIPOR2, ADM, ADORA1, ADORA2A, ADRA1A, ADRA1B, ADRA1D, ADRA2B, ADRB1, ADRB2, ADRB3, AFP, AGER, AGT, AGTR1, AGTR2, AGTRAP, AHR, AHSG, AHSP, AIP, AKR1B1, AKT1, AKT2, ALAD, ALB, ALDH2, ALDH7A1, ALG9, ALMS1, ALOX12, AMPD1, ANGPT1, ANGPT2, ANO1, ANXA5, AOC3, APELA, APEX1, APLN, APLNR, APOA1, APOA2, APOB, APOC3, APOE, APOH, APOL1, APP, AQP1, AQP2, AQP4, AR, ARG1, ARG2, ARHGAP31, ARHGAP42, ARL6, ARMC5, ARNT, ARVCF, ASIC5, ATF1, ATG9B, ATM, ATP11A, ATP12A, ATP13A3, ATP1A1, ATP1A4, ATP1B1, ATP2B1, ATP2B2, ATP2B3, ATP4A, ATP5F1A, ATP6AP2, ATXN2, AVP, AVPR1A, AVPR2, B2M, BANF1, BAZ1B, BBIP1, BBS1, BBS10, BBS12, BBS2, BBS4, BBS5, BBS7, BBS9, BCAR1, BCHE, BCL10, BCL2, BCL7B, BDKRB1, BDKRB2, BDNF, BGLAP, BGN, BICC1, BLVRA, BMAL1, BMP10, BMP2, BMP4, BMP6, BMP7, BMPR1A, BMPR1B, BMPR2, BMS1, BOLA3, BRAF, BRCA2, BRD4, BRS3, BSCL2, BSND, BTNL2, BUD23, C3, C4BPA, C4BPB, CA1, CA2, CACNA1B, CACNA1C, CACNA1D, CACNA1H, CACNA1I, CACNA2D3, CACNB1, CALCA, CALCRL, CALR, CALY, CAMK1D, CAPN10, CARD8, CASP1, CASP3, CASR, CAST, CASZ1, CAT, CAV1, CBLN2, CBS, CC2D2A, CCDC28B, CCHCR1, CCL2, CCL21, CCL23, CCL3, CCL5, CCN1, CCN2, CCND1, CCR2, CCR5, CCR6, CD164L2, CD34, CD36, CD4, CD40LG, CD44, CD46, CD63, CD68, CD8A, CDCA3, CDH23, CDH5, CDKN1A, CDKN1B, CDKN1C, CDKN2A, CDKN2B, CDKN2C, CELA2A, CEP164, CEP19, CEP290, CETP, CFAP418, CFB, CFH, CFHR1, CFHR2, CFHR3, CFHR4, CFHR5, CFI, CFTR, CGA, CHEK2, CHGA, CHPT1, CHST3, CIDEC, CITED2, CLCN2, CLCNKA, CLCNKB, CLIP2, CLU, CMA1, CNR1, COG2, COL1A1, COL1A2, COL3A1, COL4A1, COL4A3, COL4A4, COL4A5, COMMD5, COMT, COQ7, CORIN, COX5A, COX6B1, COX7B, COX8A, CP, CPEB4, CPOX, CPS1, CPT2, CRAT, CREB1, CRH, CRP, CSE1L, CSF2, CSK, CSN3, CST3, CTC1, CTCF, CTF1, CTH, CTLA4, CTNNB1, CTNND1, CTNS, CUL3, CXCL10, CXCL12, CXCL13, CXCL8, CXCR3, CXCR6, CYB5A, CYBA, CYBB, CYCS, CYP11B1, CYP11B2, CYP17A1, CYP19A1, CYP1A1, CYP1A2, CYP1B1, CYP21A2, CYP24A1, CYP2B6, CYP2C18, CYP2C19, CYP2C8, CYP2C9, CYP2D6, CYP2J2, CYP3A4, CYP3A5, CYP3A7, CYP4A11, CYP4A22, CYP4F2, CYP4F3, CYS1, DARS2, DBH, DBP, DCDC2, DCN, DDAH1, DDAH2, DDC, DECR1, DEF6, DGKE, DGUOK, DHDDS, DIO2, DIPK1A, DLK1, DLL4, DLST, DNAJB11, DNAJC30, DNMT1, DNMT3A, DOCK6, DPP4, DPP9, DRD1, DRD2, DRD3, DROSHA, DSP, DUOX1, DUOX2, DYNC2H1, DYNLT1, DYRK1B, DZIP1L, EBP, ECE1, ECE2, EDN1, EDN2, EDN3, EDNRA, EDNRB, EGF, EGFR, EIF2AK4, EIF4H, ELANE, ELK3, ELN, ELP1, EMILIN1, ENG, ENO1, ENO2, ENPEP, ENPP1, EOGT, EPAS1, EPHB1, EPHX1, EPHX2, EPO, EPOR, ERAP1, ERAP2, ERCC4, ERCC6, ERCC8, ERG, ESM1, ESR1, ESR2, EXT2, F11R, F12, F2, F2R, F3, F5, F7, FABP2, FABP3, FABP4, FAM13A, FARSB, FBN1, FBN2, FCN3, FGA, FGB, FGF10, FGF2, FGF23, FGF5, FGFR1, FGFR2, FGFR3, FH, FIG4, FKBP1B, FKBP6, FLNA, FLNC, FLT1, FMO3, FMR1, FN1, FOS, FOXE3, FOXF1, FOXM1, FOXO1, FOXO3, FSHR, FTO, FURIN, FZD4, G6PC1, G6PC3, GAA, GAL3ST1, GANAB, GAPDH, GATA4, GATA5, GATA6, GBA1, GBE1, GCA, GCG, GCGR, GCH1, GCK, GDF15, GDF2, GFAP, GGT1, GH1, GHR, GHRL, GIMAP1, GIMAP5, GIT1, GJA1, GJA4, GJA5, GJB2, GLA, GLP1R, GNAI2, GNAQ, GNAS, GNB3, GNG5, GOSR2, GPD2, GPER1, GPR101, GPR151, GPR35, GPR42, GPRC6A, GPT, GPX1, GPX3, GPX4, GRHL1, GRK2, GRK4, GSR, GSTK1, GSTM1, GSTM2, GSTO1, GSTT1, GSTT2B, GTF2I, GTF2IRD1, GTF2IRD2, GUCA2B, GUCY1A1, GYS1, H2AC18, HAP1, HAVCR1, HBA1, HBB, HBG2, HCRT, HDAC2, HEY2, HFE, HGF, HIF1A, HJV, HLA-A, HLA-B, HLA-DPA1, HLA-DPB1, HLA-DQA1, HLA-DQB1, HLA-DRB1, HLA-DRB3, HLA-G, HMBS, HMGA1, HMGB1, HMGCR, HMOX1, HMOX2, HNF1A, HNF1B, HNF4A, HOXD13, HP, HPGDS, HPSE2, HSD11B1, HSD11B2, HSD3B1, HSD3B2, HSPA1A, HSPA4, HSPG2, HTN1, HTN3, HTR1B, HTR2A, HTR2B, HTRA1, HYDIN, IAPP, ICAM1, IDUA, IFNG, IFT140, IFT172, IFT27, IFT56, IFT74, IGF1, IGF1R, IGF2, IGF2BP2, IGFBP1, IGFBP3, IL10, IL12B, IL13, IL15, IL17A, IL18, IL1A, IL1B, IL2, IL33R, IL4, IL6, IL6ST, INF2, INHA, INPP5E, INPPL1, INS, INSL6, INSR, INVS, IQCB1, IRF5, IRS1, IRS2, ISYNA1, ITGA2B, ITGAL, ITGAM, ITGB3, JAG1, JAK2, JUN, KCNA5, KCNH2, KCNIP1, KCNJ1, KCNJ11, KCNJ2, KCNJ5, KCNJ8, KCNK3, KCNMA1, KCNMB1, KCNQ1, KDR, KIAA1755, KIF1B, KIF7, KIR2DS5, KISS1, KIT, KL, KLHL3, KLK1, KLK4, KLKB1, KNG1, KRAS, KRT18, KRT8, KYNU, LAMB2, LARS2, LBX1, LCAT, LCN1, LCN2, LDLR, LEP, LEPR, LGALS13, LGALS3, LGR6, LIMK1, LIPA, LIPC, LIPE, LIPT1, LMNA, LMX1B, LNPEP, LOX, LPA, LPAR1, LPAR2, LPAR3, LPCAT3, LPL, LRIG2, LRP5, LRP6, LSS, LTA, LTBP2, LYZ, LZTFL1, MAF, MAPK1, MAPK3, MAPK8, MAPK8IP1, MAT2A, MAX, MB, MC2R, MC4R, MDH2, MDM2, MED12, MEF2A, MEN1, MET, METTL27, MEX3C, MFAP5, MFN2, MGAM, MGP, MITD1, MKKS, MKS1, MLX, MLXIPL, MMACHC, MME, MMP1, MMP14, MMP2, MMP3, MMP9, MOK, MPL, MPO, MRGPRX1, MRGPRX3, MRGPRX4, MST1, MT-ATP6, MT-CO1, MT-CO2, MT-CO3, MT-ND1, MT-ND2, MT-ND4, MT-ND5, MT-ND6, MTHFD1, MTHFR, MTNR1B, MTOR, MTPN, MTR, MTRR, MTTP, MTX2, MUC1, MUC5B, MYH11, MYH6, MYH7, MYH9, MYLK, MYOC, MYOCD, NAGLU, NAMPT, NCF1, NCF2, NDUFAF6, NEDD4L, NEFH, NEUROD1, NF1, NFAT5, NFE2L2, NFIX, NFKB1, NFU1, NFYA, NFYB, NGF, NISCH, NKX2-1, NKX2-5, NLRP3, NLRP6, NOD2, NOS1, NOS2, NOS3, NOTCH1, NOTCH2, NOTCH3, NOX1, NOX4, NOX5, NPHP1, NPHP3, NPHP4, NPHS1, NPHS2, NPPA, NPPB, NPPC, NPR1, NPR2, NPR3, NPY, NR1H4, NR1I3, NR3C1, NR3C2, NR4A3, NSD1, NTS, OFD1, OGA, OGN, OLR1, OPTN, OR10A4, OXER1, OXSR1, OXT, P2RY12, P2RY2, P4HA1, PAM16, PAPPA, PARN, PAX2, PAX4, PBX1, PCSK1, PCSK9, PDE11A, PDE3A, PDE4A, PDE4D, PDE5A, PDE8B, PDX1, PECAM1, PF4, PGF, PIEZO1, PIEZO2, PIGM, PIGW, PIK3C2A, PIK3CA, PKD1, PKD2, PKHD1, PLA2G1B, PLA2G7, PLAT, PLG, PLIN1, PMS2, PNMT, POMC, PON1, PON2, POU2F2, POU6F2, PPARA, PPARD, PPARG, PPARGC1A, PPBP, PPIG, PPOX, PPP1R12A, PPP1R3A, PRCP, PRKACA, PRKAG2, PRKAR1A, PRKCA, PRKCH, PRKG1, PRL, PRMT7, PRSS8, PRTN3, PTEN, PTGER2, PTGFR, PTGIS, PTGS1, PTGS2, PTH, PTHLH, PTK2B, PTPN1, PTPN11, PTPN22, PTPRC, PTX3, PXDN, PXN, RAMP1, RAPGEF5, RARRES2, RBCK1, RBP4, RBPJ, REN, RENBP, RET, RETN, RFC2, RGS2, RGS5, RHO, RHOA, RNASE2, RNLS, ROCK2, RPGRIP1L, RPL3L, RPL5, RRAS, RTEL1, RYR2, S100A12, S100A6, S100B, SAG, SARS2, SATB1, SCAPER, SCARB1, SCARB2, SCN10A, SCN7A, SCNN1A, SCNN1B, SCNN1G, SDCCAG8, SDHA, SDHAF2, SDHB, SDHC, SDHD, SELE, SELENBP1, SELL, SELP, SEMA4D, SERPINA1, SERPINA3, SERPINA6, SERPINB2, SERPINC1, SERPINE1, SERPINF2, SFRP4, SFTPA1, SFTPA2, SFTPB, SFTPC, SGK1, SH2B3, SHBG, SHMT1, SHOC2, SI, SIRT1, SIRT3, SLC12A1, SLC12A2, SLC12A3, SLC15A1, SLC15A2, SLC1A7, SLC22A11, SLC22A12, SLC22A2, SLC22A6, SLC25A11, SLC2A10, SLC2A2, SLC2A4, SLC2A9, SLC30A8, SLC33A1, SLC34A1, SLC35A1, SLC37A4, SLC3A1, SLC4A1, SLC4A4, SLC4A5, SLC5A2, SLC5A4, SLC6A18, SLC6A2, SLC6A4, SLC6A9, SLC7A1, SLC7A11, SLC8A1, SLC9A1, SLC9A3, SLC9C1, SLCO1A2, SLCO1B1, SLCO1B3, SLCO2B1, SLCO6A1, SMAD1, SMAD2, SMAD3, SMAD4, SMAD6, SMAD9, SMARCAL1, SMPD1, SMTN, SNX1, SOD1, SOD2, SOD3, SOX17, SPP1, SPRR2A, SRC, SREBF1, SST, SSTR4, STAT1, STAT3, STAT5A, STAT5B, STK24, STK39, STN1, STOX1, STX1A, SUCNR1, SULT1A3, SYNE1, TAC1, TAC3, TACR3, TAGLN, TAT, TBC1D4, TBL2, TBX1, TBX2, TBX20, TBX4, TBX5, TBXA2R, TCF4, TCF7L2, TEAD1, TEK, TERT, TESC, TET2, TFPI2, TGFB1, TGFB2, TGFB3, TGFBR1, TGFBR2, TGFBR3, TGFBRAP1, TGM2, TH, THBD, THBS1, THPO, THSD1, TIMP1, TIMP2, TIMP3, TK2, TLL1, TLR2, TLR3, TLR4, TMCO1, TMEM127, TMEM237, TMEM270, TMEM38A, TMEM67, TMEM70, TMPRSS2, TNF, TNFRSF11A, TNFRSF11B, TNFRSF1B, TNFRSF4, TNFRSF6B, TNFSF11, TNNI3, TNNT2, TNXB, TOM1, TOR2A, TP53, TREX1, TRIM28, TRIM32, TRPC1, TRPC3, TRPC5, TRPC6, TRPS1, TRPV1, TRPV4, TRPV6, TSC1, TSC2, TTC8, TTR, TWIST1, TXN, UCP1, UCP2, ULK4, UMOD, USP8, UTS2, VAC14, VASH1, VCAM1, VDR, VEGFA, VEGFC, VHL, VIP, VKORC1, VPS37D, VPS51, VWF, WDPCP, WDR19, WFS1, WNK1, WNK3, WNK4, WRN, WT1, XDH, XPNPEP3, XYLT1, XYLT2, YY1AP1, ZC3HC1, ZDHHC24, ZFPM2, ZMPSTE24, ZNF148, ZNF410, ZSCAN25
Column: Table5.XLSX-hypertension-Unnamed_2

Genes (142): ABCB1, ACACA, ACKR3, ADA, ADRA1A, ADRA1B, ADRA1D, ADRA2B, ADRB1, ADRB2, AHR, AKR1B1, AKT1, AR, AVPR1A, AVPR2, BCL2, CA2, CACNA1B, CASP3, CASR, CAV1, CCL2, CCND1, CD40LG, CDKN1A, CDKN1B, CDKN2A, CHEK2, CNR1, COL1A1, COL3A1, CRP, CSF2, CXCL10, CXCL8, CYP17A1, CYP19A1, CYP1A1, CYP1A2, CYP1B1, CYP3A4, DPP4, DRD1, DRD2, DRD3, DUOX2, EDNRB, EGF, EGFR, ESR1, ESR2, F2R, F3, F7, FLT1, FOS, GCK, GJA1, GSTM1, GSTM2, HIF1A, HMGCR, HMOX1, HSD11B1, HSD11B2, HTR2A, ICAM1, IFNG, IGF2, IGFBP3, IL10, IL1A, IL1B, IL2, IL6, IL6ST, INSR, KCNA5, KCNH2, KCNK3, KCNMA1, KDR, LDLR, LPL, MAPK1, MAPK8, MDM2, MET, MGAM, MMP1, MMP2, MMP3, MMP9, MPO, MTNR1B, MTOR, NAMPT, NCF1, NFE2L2, NGF, NOS2, NOS3, NR1I3, NR3C1, NR3C2, PDE3A, PDE4D, PIK3CA, PLA2G7, PLAT, PON1, PPARA, PPARD, PPARG, PRKACA, PRKCA, PRKCH, PTEN, PTGS1, PTGS2, PTPN1, REN, RET, SELE, SERPINE1, SLC2A4, SLC6A2, SLC6A4, SOD1, SPP1, STAT1, TBXA2R, TGFB1, THBD, TNF, TP53, TRPV4, VCAM1, VEGFA, VHL, XDH
Column: Table7.XLSX-sheet1-Supplementary_Table_S7_Topological_parameters_of_UR-AP-HT_PPI_network

Genes (28): AKT1, CASP3, CAV1, CCL2, CCND1, CXCL8, EGF, EGFR, ESR1, FOS, HIF1A, HMOX1, ICAM1, IL10, IL1B, IL6, MMP2, MMP9, MTOR, NOS3, PPARA, PPARG, PTEN, PTGS2, SERPINE1, TNF, TP53, VEGFA
Column: Table7.XLSX-Sheet2-Supplementary_Table_S7_Important_targets_of_UR-AP-HT_PPI_network_after_screening

Genes (6): AKT1, IL1B, IL6, TNF, TP53, VEGFA
Column: Table7.XLSX-Sheet3-Supplementary_Table_S7_The_most_important_targets_of_UR-AP-HT_PPI_network_after_screening

Paper: PMC10941343
